Gene lists read by software from the paper's tables and supplementary files (Rummagene). Names were converted to human gene symbols, whatever the organism studied; row order is not kept.

Genes (520): ACOT13 ACTB ACTG1 ADGRB1 AIF1 AIMP2 AKR7A2 ALB ALDH9A1 ALG13 ANKRD22 ANXA1 ANXA3 ANXA7 AP2M1 AP3D1 AP4B1 AP5B1 APEH ARF3 ARF4 ARG1 ARHGAP17 ARHGDIB ARLN ARPC2 ARPC3 ARPP19 ATG3 ATG5 ATP10B ATP2B1 ATP5F1C ATP5F1E ATP5MJ ATP5PF ATP6V0E1 ATP6V1D ATP6V1E1 ATP6V1G1 B2M BCL2A1 BDKRB1 BHLHE40 BICDL1 BLOC1S1 BLOC1S2 BLOC1S4 BLVRA BRD4 BTF3L4 BUD31 C1GALT1C1 C6orf136 C8orf76 CA14 CALM3 CAMP CAPZB CARD11 CARD16 CASP1 CASP2 CBX3 CBX5 CCDC92 CCL5 CCND3 CCNH CCR7 CCT7 CD37 CD58 CD74 CD81 CD96 CDC37 CDC50A CDIP1 CDK18 CDKN1C CEL CEP15 CFL1 CGRRF1 CHAC2 CHCHD1 CHCHD2 CHD9 CHERP CHMP5 CIAO2A CIC CKLF CKS2 CLEC2B CLEC2D CLEC3A CLEC4D CLIC1 CLUH CNIH4 COMMD10 COPS5 COPS7B CORO1A COX14 COX7C CPEB3 CPNE3 CRIPT CRKL CRY1 CSTA CTSW CXCR3 DAZAP1 DBP DCHS1 DCTD DDIT3 DDOST DDX24 DDX54 DHX34 DNAAF5 DNAJA3 DNMT1 DOC2A DPH3 DPY30 E4F1 EAPP EDA2R EDEM1 EDRF1 EEF2 EGR1 EGR4 EI24 EIF2B1 EIF4A3 ELOB ENSA ENTPD1 ENY2 EP400 ESYT1 ETF1 ETS1 EVI2A EXOSC1 EXOSC3 F5 FAF2 FAM110A FAM111A FAM222B FAM32A FAM43A FBLIM1 FBXL12 FBXO21 FCGR2A FEM1C FERMT3 FFAR3 FNBP1 FOXJ3 FRMD8 FRYL GABRD GATA2 GDPD3 GGCX GID8 GIMAP6 GLG1 GLRX GMDS GMFB GNAI2 GNB1 GNE GPATCH4 GPR18 GSE1 GTF2B GTF3C2 H2AZ1 HACD4 HAT1 HCAR3 HCST HERC1 HERPUD1 HINT3 HIPK2 HK3 HLA-DQB1 HLA-DRA HMGB2 HNMT HNRNPAB HNRNPC HNRNPD HNRNPDL HNRNPH1 HNRNPR HNRNPUL1 HOXA11 HPS6 HSBP1 HSPA8 HSPA9 HTATIP2 HTR2B HUWE1 IAH1 IARS1 IFT20 IFT25 IGBP1 IL16 IL2RB IL2RG IL32 ILF3 INPP5F INTS9 IRAK2 IRF2BP2 ITGB1 JADE1 JAK1 KCNK3 KCTD5 KGD4 KIF25 KIN KLF13 KLF2 KLF8 KYNU LAMTOR3 LAMTOR5 LARP1 LCK LCP2 LEO1 LHFPL2 LRPAP1 LRRC3B LRRC56 LRRC8D LSM1 LSM10 LSM6 LSP1 LTO1 LY96 LYRM1 MAGED1 MAN1A1 MAP4 MAT2B MCEMP1 MCTS1 MDFIC MED24 MED28 MED29 MED30 MED7 MEOX2 METAP1 MFNG MFSD2A MGAT5 MIDEAS MIF4GD MKKS MLXIP MMADHC MPC2 MRPL15 MRPL22 MRPL40 MRPS10 MRPS14 MRPS18C MRPS28 MS4A4A MT-ATP6 MT-ND4 MTRFR MXD3 MXD4 MYL12B MYL6 MYL6B N4BP2L2 NAGK NBEAL2 NCF4 NCKAP1L NCOR2 NDUFB1 NDUFB2 NDUFB3 NDUFV1 NEK6 NEURL1 NEXN NKAP NNMT NOAZFP NOC2L NOX1 NRDC NTNG2 NUDT21 NUP214 NUP62 NUP93 OPN3 ORC4 ORM1 ORM2 OSER1 P3H1 PACSIN1 PAFAH1B1 PARP1 PARP10 PAXIP1 PCBP1 PCMT1 PDCD6 PDE6H PDHA1 PDHB PDK2 PEX2 PFN1 PGAP4 PGLYRP1 PGRMC2 PHACTR4 PHF20L1 PHF5A PHRF1 PIGL POFUT1 POLB POLE4 POLR2K POM121C POMP PPME1 PPP1CA PPP4C PRB1 PRKAA1 PRKCH PRKD2 PRPF8 PRPSAP1 PRRC1 PRRC2B PSMA2 PSMD9 PSMG2 PTBP1 PTRH2 PUF60 PUM1 PUS1 PYCR2 QSOX2 RAB11FIP3 RAB24 RAB4A RAB9A RABGAP1L RAC2 RADIL RAI1 RBL2 RBP7 RCC2 REEP5 RFTN1 RNASE2 RNF214 RNF216 RNF34 RNF7 RNPS1 RPA1 RPA3 RPL26L1 RPLP2 RPN2 RPS19BP1 RRAGD RSL1D1 RUNX3 RXRG S100A12 S100A6 S100A8 S100A9 SAP30L SART3 SATB1 SBF1 SEC11A SEC31A SELENOT SEPTIN9 SETD3 SF3B3 SF3B6 SFT2D1 SH2B3 SHMT1 SHOX2 SIMC1 SLBP SLC17A3 SLC22A17 SLC25A3 SLC25A5 SLC3A2 SLC52A2 SLC8A1 SLPI SMAD7 SMARCA4 SMG9 SMUG1 SNX2 SOX13 SPOCK2 SRF SRGN SRP14 SRP54 SRPK1 SRPRA SRRM1 SRSF4 SRSF5 STARD3NL STK17B STK38 STX10 STX7 SUB1 SUGP2 SUMO3 SUPT4H1 SUPT5H TBC1D31 TBX19 TCTN3 TDRD1 TEX261 TFG THAP11 THAP6 TIMM8B TJAP1 TLR5 TMA7 TMCC3 TMCO1 TMEM109 TMEM126A TMEM167A TMEM59 TNFSF10 TRIM28 TRIM51 TRIP4 TRPV6 TRRAP TSHZ1 TSPYL1 TTF2 TUBA1B TXN TXNDC17 U2AF2 UBL5 UCP2 UFD1 UPB1 UQCRQ USP7 UVRAG VPS9D1 WDR4 WDR59 WRNIP1 XPNPEP1 XRCC6 YEATS2 ZBED1 ZBTB4 ZC3H4 ZC3H7A ZCCHC14 ZMYND8 ZNF207 ZNF212 ZNF609 ZNF696 ZNF84
Column: 44342_2024_4_MOESM3_ESM.xlsx-Supplementary_Table_S2-RA_genes

Genes (908): ABI1 ABLIM3 ABTB1 ACACB ACBD5 ACER3 ACLY ACTB ACTR2 ADAM9 ADD1 ADGRE5 ADGRG6 ADH6 AGA AGRN AIRE AK7 AKAP10 ALDH1L1 ALDH5A1 ALG6 ALYREF AMT ANAPC10 ANKFY1 ANKRD11 ANKRD27 ANKS1A ANO1 ANO2 ANTXR2 ANXA1 ANXA10 ANXA5 ANXA9 AP3D1 APAF1 APBB1IP APC APLP2 APPBP2 APPL2 AREG ARF3 ARF6 ARFGEF1 ARFGEF2 ARHGAP17 ARMC10 ARPC4 ARPC5 ASH1L ATAD2B ATF2 ATG4A ATP11B ATP12A ATP2B3 ATP5MC2 ATP5MC3 ATP5ME ATP5PF ATP5PO ATP6AP2 ATP6V1C1 ATP8B2 ATRX AVL9 B3GALT1 B4GALT1 BANF1 BAZ1A BCL11A BIN1 BLNK BLTP1 BMP2K BOLA2 BORCS6 BRD4 C12orf43 C19orf53 C5orf22 CA12 CA2 CACNA1I CALML4 CALR CAMSAP3 CAND2 CANX CAPZA2 CARD10 CARHSP1 CARS1 CASP2 CASR CATSPERZ CAV1 CAV2 CAVIN1 CCDC117 CCDC6 CCDC88A CCHCR1 CCNC CCNT2 CCSER2 CD180 CD200 CD22 CD3D CD59 CDC123 CDC14A CDC14B CDC27 CDC34 CDC42 CDKN1B CDKN1C CEP164 CEP57 CES3 CGAS CHCHD5 CHFR CHSY1 CLASP1 CLASP2 CLASRP CLCN6 CLCN7 CLDND1 CLEC1B CLEC7A CLSTN1 CLTA CNFN CNOT2 CNOT9 CNPPD1 CNR1 CNTNAP4 COL28A1 COMMD10 COMMD3 COPG1 COQ8A COQ8B CORT COX11 COX8A CPA3 CRABP1 CREB1 CREBBP CREBL2 CRELD2 CRISP2 CSF1 CSK CSNK1A1 CTAG2 CTTN CYBB CYP3A43 DARS1 DCAF1 DCT DCTN6 DDX3X DEFB108B DELE1 DHODH DHX38 DIXDC1 DKK3 DLST DLX6 DMTF1 DMWD DMXL1 DNAAF5 DNAJB9 DNAJC14 DNAJC7 DPF2 DPP4 DPP8 DSG4 DSP DTYMK DUSP5 DYNLT3 EBP EDDM3A EDEM2 EEF1B2 EEF1D EFCAB14 EHD4 EHF EHMT2 EIF1B EIF2AK2 EIF2S2 EIF3B EIF4B EIF4E2 EIF4EBP2 EIF5 ELAC2 ELAVL1 ELAVL2 ELF2 ELOA EME2 EML1 EPB41 EPG5 EPHX1 EPS8L2 ERH ESAM ESYT1 ETFDH EVX1 EXOSC1 EXTL3 F5 FAAP100 FADS3 FAM13A FAM149B1 FAM170B FAM53C FAS FAU FBXO17 FBXO33 FBXW2 FCAR FCMR FETUB FGD4 FLT3LG FMR1 FOXC1 FOXP1 FRAS1 FRAT1 FRK FRMD4A FUS FXYD5 G0S2 G3BP1 G6PC2 GABRB1 GABRQ GALM GAPDH GAPVD1 GAS6 GATA2 GATD3 GCKR GDI2 GFAP GFI1B GFRA3 GGA1 GGA2 GID4 GLIPR2 GLOD4 GLRB GLTP GLUD1 GLUD2 GMDS GNAS GNG4 GNL2 GNPAT GPATCH2 GPR132 GPR22 GPR37L1 GRAPL GRK4 GSAP GSK3B GTF2H5 GTPBP4 GULP1 H2BC21 H2BC5 H4C3 HADHB HBB HBD HBEGF HBM HCCS HDGFL3 HDLBP HEATR3 HECW1 HEMGN HEPACAM2 HERC2 HINT1 HINT3 HIPK3 HLA-DPA1 HLCS HNF4A HNRNPH3 HNRNPK HP HSDL2 HSPE1 HTRA4 HTT IDH3A IDUA IFFO1 IFI44 IFI44L IFIT3 IFT25 IGF2R IGFBP1 IKZF3 IL10RA IL12RB1 IL15 IL20RA IL21R IL32 IL4R IL7 INPP5F IP6K1 IRAK3 IRF2BPL IRF4 IRF7 IRX3 ISG15 ISG20 ITGA4 ITGAL ITGAX JCAD JMJD6 JRK KAT2B KCNE3 KCNH6 KCNK7 KCTD9 KDELR3 KIAA0513 KIF22 KIF5B KIZ KLF10 KLF2 KLHDC10 KLK6 KLRB1 KMT2A KPNA1 KRAS LALBA LAMP1 LAMP2 LARP4B LEF1 LEPROT LGALSL LHCGR LILRA5 LIN7C LITAF LMBR1 LMCD1 LRIG2 LRRC19 LRRC25 LRRC8B LSM14A LSM3 LSM5 LSM7 LTF LY6E LY6H LY75 LYZ LZTFL1 MACF1 MADD MAF MAN2A2 MAN2B2 MAP1LC3B MAP3K7 MAP4 MAP4K4 MAP7 MARCHF6 MARF1 MARK2 MAT2A MBNL3 MCF2 MCM4 MDM4 MDP1 MERTK MESD METAP2 MFNG MIA3 MICAL1 MIOS MITD1 MKLN1 MKRN1 MMD MMP16 MOCS2 MON1B MORC3 MPP7 MROH2B MRPL23 MRPL36 MRPL43 MRPL44 MRPL51 MRPL58 MRPS22 MRPS33 MS4A3 MS4A6A MSH3 MSL3 MTDH MTPN MTRR MTURN MXI1 MXRA7 MYBL2 MYDGF MYH11 MYOCD NADK NAE1 NAMPT NCLN NCOA1 NCOA4 NCOA6 NCR3 NDEL1 NDRG3 NDUFA1 NDUFAF7 NDUFB2 NDUFB7 NDUFS3 NDUFS4 NDUFS5 NEDD9 NEK9 NEMF NFAT5 NFE2 NFIB NFYC NGDN NGRN NID2 NINJ1 NIPBL NME1 NMT1 NONO NPM1 NR5A2 NR6A1 NRAS NSD1 NSG1 NSMCE4A NUAK2 NUDC NUDT2 NUMB NUP88 OAS1 OBSL1 OCRL ODF2L OGFOD3 OPRD1 OR2C3 ORC4 OSBP OSBPL2 OSM OXCT1 P2RY1 P2RY14 PAK2 PAN2 PANK3 PARK7 PARP10 PARP3 PATE1 PAXBP1 PBDC1 PBXIP1 PCBP1 PCBP2 PCCB PCGF2 PCM1 PCSK2 PCTP PDCD1 PDIA4 PEF1 PELO PER2 PEX13 PFKP PGD PGS1 PHC2 PHF20L1 PHKA1 PHLPP2 PIBF1 PICALM PIK3CA PIM1 PIP4K2A PKIG PKN2 PLEKHA4 PLGRKT PLIN3 PLPBP PLPP5 POLI POLK POLR3GL POU5F1B PPAT PPIG PPIP5K2 PPP1R7 PPP2R1B PPP2R3A PPP3CA PPP3R1 PPP4C PPP4R3A PPP6R2 PRDX1 PRICKLE4 PRKAR1A PRKCA PRKDC PRLR PROSER1 PRR12 PSMB1 PSMB4 PSMB7 PSMC2 PSMC5 PSMD5 PTBP3 PTEN PTGFR PTK2 PTPN11 PTPRA PVR PWWP2B PYM1 PYROXD1 QSER1 QSOX2 RAB11FIP2 RAB30 RAB35 RAB3C RAB7A RAC2 RAD23A RANBP2 RAPGEF6 RARS1 RARS2 RASSF2 RAX RBBP4 RBBP6 RBMX2 RBPMS2 RC3H1 RCSD1 REPS1 RER1 RETREG2 RHOA RIOK3 RLIM RNF123 RNF141 RNF40 ROCK1 ROMO1 RPA3 RPF2 RPL11 RPL14 RPL23A RPL24 RPL26 RPL27 RPL30 RPL32 RPL35 RPL36AL RPL39 RPL4 RPL41 RPL6 RPLP1 RPN1 RPS10 RPS14 RPS17 RPS20 RPS21 RPS24 RPS25 RPS27 RPS27A RPS29 RPS6KA3 RPS6KA6 RPUSD3 RRP7A RSPH14 RSRP1 RTF1 RYK S100A4 SAFB SAG SAP130 SARNP SBF2 SCAMP4 SCNN1A SCRIB SDHD SEC11A SEC14L1 SEC24B SEC62 SEL1L3 SEPTIN7 SERPINA3 SERPINB6 SERPINB9 SERTAD2 SETX SFPQ SFTPB SGK1 SHMT2 SHOC2 SIGLEC1 SIGLEC10 SIK3 SIN3A SKAP2 SKIC3 SLC15A2 SLC16A1 SLC17A1 SLC18A2 SLC22A25 SLC25A14 SLC25A36 SLC25A37 SLC25A39 SLC4A1AP SLC52A1 SLC6A2 SLC75A1 SLC7A1 SLC8A1 SLC8A3 SLCO4A1 SMARCA2 SMARCD2 SMCHD1 SMDT1 SMG8 SMIM19 SMIM7 SMN1 SNAPC3 SNAPC4 SNF8 SNRNP40 SNRPA1 SNRPB2 SNRPD2 SOCS2 SOD1 SOS1 SOX5 SPAG5 SPAM1 SPATA1 SPATA6 SPCS1 SPDL1 SPECC1L SPEM1 SPI1 SPTAN1 SPTBN1 SPX SRSF10 SRSF8 SS18L2 SSBP2 SSH1 SSH3 SSR4 SSTR1 SSX2B ST13 STAP1 STAT2 STAT3 STAT5B STAT6 STAU1 STK38 STRBP STT3A STX11 STX18 STX1A STX2 SUDS3 SUSD6 SUZ12 SYCP1 SYF2 SYNJ1 SYNRG TAB2 TAC1 TAF7 TAGLN2 TALDO1 TANC2 TASOR TBC1D9 TBCB TBKBP1 TCAIM TCEAL8 TCF4 TCN1 TES TET3 TEX30 TFDP1 TFPI TFRC TGFA TGFBR2 TGM2 THEMIS2 THOC6 THSD4 THUMPD1 TIMM13 TIMM8A TLE1 TMED9 TMEM158 TMEM168 TMEM176A TMEM184B TMEM192 TMEM223 TMEM248 TMEM256 TMEM258 TMEM40 TMEM62 TMF1 TMOD2 TMOD3 TNFAIP6 TNFAIP8 TNFRSF4 TNIP1 TNIP2 TOLLIP TOMM22 TOMM7 TOP2B TOR1AIP1 TOR1AIP2 TP53 TPD52 TPRKB TRADD TRAPPC2L TRAPPC4 TREML2 TRIB1 TRIM2 TRIM44 TRIO TRIOBP TRMT11 TRMT1L TRPC7 TRPV2 TSC1 TSC22D1 TSG101 TSHB TTC17 TTC31 TTPAL TUBA1A TUBB1 UBAC1 UBAP1 UBE2H UBE2I UBE2N UBE3A UBE4A UBE4B UBN1 UBR5 UGGT2 ULK2 UPF3B UPP1 UQCC2 UQCRH UQCRHL USP10 USP38 USP48 USP53 VDAC1 VPS13D VPS29 VWF WHR1 WIPF1 WIPI1 WNK1 WNT4 XPO7 YBX3 YME1L1 YPEL3 YY1 ZC2HC1A ZDHHC24 ZFAND4 ZFP36L1 ZHX2 ZNF268 ZNF385C ZNF385D ZNF629 ZNF644 ZNF771 ZNF814
Column: 44342_2024_4_MOESM3_ESM.xlsx-Supplementary_Table_S2-MS_genes

Genes (656): ABCB1 ABHD15 ABI2 ACADVL ACOT9 ACOX1 ACSL1 ADAR ADGRG1 ADGRL1 ADRB2 AGAP1 AGPAT3 AHSP AKR1C3 AKR1C4 AKT1 ALOX5AP AMOT ANKFY1 ANKRD22 APOBEC3B AQP3 ARF4 ARHGAP24 ARHGAP35 ARHGEF9 ARID1B ARK2C ARL4C ARMC2 ARPC4 ARSB ASGR2 ATL3 ATP2B4 ATP6V0E1 ATP8A2 AUTS2 B3GAT1 BATF2 BCL11A BCOR BMP6 BNC2 BNIP2 BRD10 BRD3 BST2 BTBD2 C1orf21 C3AR1 C4orf33 C6orf136 C9orf72 CACNA1B CACNA2D2 CAMK2N1 CANX CARNS1 CAV1 CCDC50 CCDC92 CCND1 CCR1 CCR3 CD14 CD160 CD163 CD1C CD2 CD24 CD244 CD247 CD38 CD79B CD84 CD96 CDA CDC37 CDC42 CDC42EP4 CDH23 CDK6 CDKN1C CDSN CEACAM1 CEACAM4 CERK CHAC2 CHEK1 CHML CHMP5 CHRNA9 CIRBP CKAP4 CLDND2 CLEC4E CLIC1 CLIC3 CLIC5 CLMN CMKLR1 CMPK2 CMTR1 CNTNAP1 COLGALT2 COLQ COX6A2 CREG1 CREM CSF2 CSF3R CST7 CTSW CUL3 CUX1 CXCL10 CXCR2 CXCR5 CYB561D1 CYBB CYP4F22 CYTH4 CYTIP DBNDD1 DCANP1 DCLRE1C DDAH2 DDX60 DDX60L DEFA3 DERL1 DHRS3 DHRS9 DHX58 DPM3 DRAP1 DSE DTHD1 DYNLT1 E2F6 E2F7 EAF2 EFCAB13 EGR1 EHD4 EIF2AK2 EIF3L EIF4EBP2 ELANE ELL2 ENPP3 ENTREP3 EOMES EPHX4 EPSTI1 ERAP1 ERBB2 ERG28 ERLEC1 ERLIN1 ERP44 EVA1C EVI2B EXO5 F3 FAM43A FAR2 FBXL5 FBXO32 FBXO5 FBXO6 FCER1A FCER1G FCGR1A FCHO2 FCN1 FCRL6 FDFT1 FEZ1 FGFBP2 FKBP11 FOXP1 FPR1 FUT4 FYN GAB1 GABARAP GADD45B GALNT11 GALNT2 GARRE1 GAS6 GATA2 GATAD2A GBP1 GK5 GLRX GNA15 GNG11 GNG7 GNLY GNS GPM6A GPR183 GPR32 GPR68 GRB2 GRN GSTO1 H1-0 H4C8 HADH HCN4 HDC HECW1 HELZ2 HENMT1 HERC5 HERC6 HES4 HEYL HGD HIVEP2 HMGCS1 HNRNPDL HNRNPLL HNRNPUL1 HOPX HPN HYCC1 IFI16 IFI27 IFI27L1 IFI27L2 IFI30 IFI35 IFI44 IFI44L IFI6 IFIH1 IFIT1 IFIT2 IFIT3 IFIT5 IFITM1 IFITM3 IFNGR2 IKZF3 IL18RAP IL1RN IL2RB IL4 IL5RA IL6ST IL7 IL7R ING1 IRF7 IRF9 ISG15 ITGAX ITM2B ITPRIPL1 JAK2 JCHAIN JMJD7-PLA2G4B KIAA1143 KIF13A KIR2DL1 KIR2DL4 KIR2DS1 KIR2DS3 KIR2DS5 KIR3DL1 KIR3DL2 KIR3DL3 KLF12 KLF13 KLHL22 KLRB1 KLRC1 KLRC3 KLRD1 KLRF1 KLRG1 KNL1 KRT6B LAMP2 LAMP3 LAP3 LFNG LGALS14 LGALS3BP LGALS9 LGR6 LINGO2 LMO2 LPA LPGAT1 LPIN3 LRRC26 LRRC37A LTB4R2 LTBP3 LY6E LYPD2 MACROH2A1 MAD2L1BP MAN1A1 MAN1A2 MAN2B2 MAP1LC3B MAP4K4 MAPK9 MARCKS MATK MBP MCEMP1 MEF2D MFSD12 MGLL MGST1 MID2 MIF MIX23 MLIP MMP23B MOV10 MOXD1 MPEG1 MRPL10 MRPL4 MRRF MS4A2 MT1A MT2A MTARC1 MTFR1 MTMR3 MUC5B MX1 MX2 MXD4 MYD88 MYO6 NAPG NBN NCALD NCAM1 NCF4 NCOA7 NCR1 NCR3 NDFIP2 NEXMIF NEXN NFE2 NIBAN3 NKIRAS2 NLRC3 NMUR1 NONO NOP10 NPC1 NPRL2 NSFL1C NT5C NT5C1A NT5DC1 NUAK1 NUFIP2 NXPE3 OAS1 OAS2 OAS3 OASL OLFML2A OSBP OSBPL10 OSBPL5 OSCAR OTOF PABPC4 PAFAH2 PALLD PALMD PAM PARP10 PARP12 PARP14 PARP8 PARP9 PATL1 PATZ1 PDE8B PDGFD PDIA4 PDK3 PDZD4 PER1 PGS1 PHF1 PHF11 PHF19 PI4KA PID1 PIP4P2 PKM PLA2G15 PLBD1 PLEKHA1 PLEKHF1 PLSCR1 PMEPA1 PMP22 PNRC2 POLA2 POLR2D PPIB PPM1L PPP1R13B PPP2R2B PRDX4 PRF1 PRG3 PRKCB PRKCE PRKCH PRKCSH PROX1 PRR5L PRSS23 PRUNE1 PSMB8 PSME1 PTCH1 PTGDR PTGDR2 PTGDS PTMS PTPN18 PTPN6 PTPRJ PTTG1 PYHIN1 PYROXD2 RAB11FIP5 RAB1A RAB5IF RAB7B RABL2B REC8 RESF1 RGP1 RGS13 RGS19 RHOBTB3 RHOC RIGI RIPOR2 RMI1 RNASE1 RNASE2 RNASE4 RNASE6 RNF125 RNF13 RNF141 RNF213 RNF24 RPA1 RPGRIP1L RPL15 RPL32 RPL35A RPL36 RPS28 RRM2 RSAD2 RTL6 RTP4 RUNX3 RUSC1 RUVBL1 S100A6 S100A8 S100A9 S1PR5 SAMD3 SAMD9 SAMD9L SAR1A SAR1B SCARB2 SCO2 SCRT1 SELL SEMA4D SERAC1 SERPING1 SETMAR SFTPD SGPP2 SGSM2 SH2D1B SH3BGRL3 SH3GLB1 SHLD1 SIGLEC1 SIGLEC10 SIGLEC5 SLC1A7 SLC25A37 SLC25A51 SLC26A6 SLC2A5 SLC35F6 SLC43A2 SLC43A3 SLC44A1 SLC4A4 SLC9A7 SLITRK2 SMAD7 SMAGP SMDT1 SMG7 SMPD4 SNN SNRNP70 SNTB1 SNTB2 SOCS1 SORD SORT1 SOX13 SPATS2L SPCS3 SPECC1L SPIB SPIRE2 SPON2 SPOP SPTLC2 SQOR SRBD1 SRGAP2 SRGN SRRM2 SRRT SRSF4 SRSF5 SSMEM1 ST14 ST6GALNAC1 STARD8 STAT1 STAU1 STIP1 STMN3 STN1 STT3B SUB1 SUMF1 SYTL2 SYTL3 TANC2 TANK TAP1 TARP TCF3 TCN2 TCTN1 TDRD7 TEF TENT5A TFDP1 TFDP2 TFE3 TGFBR3 TKTL1 TLR10 TMEM121 TMEM181 TMEM273 TNFAIP6 TNFRSF21 TNFSF10 TNFSF13B TNFSF9 TNRC6C TOGARAM2 TOMM40 TOP1MT TOR1B TP53I13 TPM1 TRAF3IP2 TRAFD1 TRAM1 TRIM2 TRIM21 TRIM22 TRIM38 TRIM51 TRIP6 TRMT10C TRPT1 TSEN54 TSHZ1 TSN TSPOAP1 TTC16 TTC38 TXNDC15 TYMP TYMS UAP1L1 UBA52 UBE2L6 UCP3 UHRF1 UNC5B UNC93B1 USP18 UTP4 VEGFA WASF1 WDFY4 WDR59 WDR73 XAF1 XRCC6 YME1L1 YPEL1 ZBP1 ZBTB16 ZBTB42 ZC3HAV1 ZCCHC14 ZCWPW1 ZDHHC11 ZDHHC14 ZDHHC4 ZMAT3 ZNF329 ZNF35 ZNF365 ZNF395 ZNF559 ZNF747 ZNF831 ZNFX1 ZSCAN18
Column: 44342_2024_4_MOESM3_ESM.xlsx-Supplementary_Table_S2-SLE_genes

Genes (563): AAMP ABLIM3 ABT1 ACAA1 ACAP1 ACAP2 ACSBG1 ACTN1 ACTR5 ADAM9 ADAR ADGRG3 ADM ADPGK AIM2 AK6 AKAP17A AKNA ALOX12 ALPL ANAPC16 ANKMY2 ANXA3 APH1B APMAP APP AQP12B AQP9 ARAP1 ARFGAP1 ARHGAP4 ARHGAP45 ARHGEF9 ARPC5L ARRB2 ASMTL ATM ATP2A3 ATP7B BANF1 BASP1 BEX3 BLCAP BMPR1A BMS1 BMX BST1 BUB3 C1orf174 C5AR1 CA2 CA5B CACNA1E CALD1 CARD6 CASK CAT CAVIN2 CCDC93 CCL3 CCL3L1 CCL4L1 CCNL2 CCR1 CCR7 CD160 CD177 CD247 CD274 CD28 CD3E CD4 CD59 CD63 CD93 CD96 CDK2AP2 CDK5RAP1 CHFR CHKA CKS2 CLIC1 CLK4 CLU CMKLR1 CNOT3 COASY COQ8A CORO1C CR1L CST7 CTC1 CTSA CTSW CTTN CXCL1 CXCL5 CYP1B1 CYSTM1 CYTH4 CZIB DACH1 DBI DCAF8 DDX1 DDX39A DENND2D DENND5A DET1 DGAT1 DHRS13 DHX16 DHX38 DIP2B DMAC2L DNAJB6 DNAJC5 DSC2 DSE DUSP16 DUSP3 DYNLRB1 DYSF ECI2 EDARADD EEF1B2 EEIG1 EGR1 EGR2 EGR3 EHBP1L1 EHD1 EIF4G1 EIF5A ELF2 ELK3 EMILIN2 ENDOD1 ENSA EPOR ERI1 ETS1 EWSR1 F13A1 F5 FAM133B FAM156A FAM156B FAM217B FBXO21 FBXO38 FCAR FCER1G FCMR FES FEZ1 FGD3 FHIP2A FKBP11 FKBP3 FLII FLOT1 FLOT2 FOSL1 FRG1 FTH1 FTL FUBP1 FURIN FUT7 GABARAP GADD45A GADD45B GALNT14 GAPDH GARRE1 GATA3 GDE1 GFUS GLA GNG11 GNG5 GNGT2 GNLY GOLGA8N GPAT3 GPATCH8 GPR141 GPR15 GPR84 GPX1 GRAMD1A GRAMD1C GRB10 GSAP GSTO1 GUCY1B1 GYG1 GZMK H2AC6 H2BC12 H2BC12L H2BC21 H2BC5 H2BC9 H6PD HCAR3 HDAC4 HDGF HIGD1A HK3 HLTF HMGB1 HNRNPA1 HNRNPD HNRNPDL HNRNPU HNRNPUL1 HP HPSE IER2 IFFO2 IFI30 IFNAR2 IGF2BP2 IL1R1 IL2RG IL4R IL7R ILKAP IMPDH1 INO80D INPPL1 INTS3 IP6K1 IQSEC1 ITGAM ITGB3 ITGB5 JADE2 KAT6B KBTBD2 KCMF1 KIAA1143 KIR2DL4 KLC1 KLF12 KLHL2 KLHL21 KLHL6 KLRF1 KREMEN1 KRI1 KRR1 LAMP1 LAMTOR1 LAPTM5 LARP4B LASP1 LCLAT1 LCN2 LEPROT LEPROTL1 LHFPL2 LILRA5 LIMK1 LIMK2 LMNB1 LRPAP1 LSM6 LUC7L LY6G5C LY9 LYPLA1 LYRM2 MACF1 MAEA MAFG MAGED1 MAP3K20 MAP3K7CL MAPK14 MARCHF2 MATK MBOAT2 MCEMP1 MCTP1 MCUR1 MED1 MED7 MEIS1 MEPCE MFAP3L MGAM2 MGAT4A MIEN1 MIIP MLH3 MMD MMP9 MPHOSPH6 MPL MPP1 MPZL1 MRPL19 MRPL48 MRPL9 MSL3 MSRB1 MTARC1 MTMR10 MTO1 MVP MYC MYH9 MYL9 MYO9B NACA NADSYN1 NAMPT NARF NARS1 NCF4 NCK2 NCLN NCR3LG1 NDUFAF4 NELFCD NELL2 NFATC2IP NFATC3 NFE2 NFX1 NGLY1 NIN NISCH NLRC4 NLRC5 NOMO3 NPAT NPRL2 NPTN NQO2 NRG1 NRGN NUCB1 OGT OSBPL10 OSBPL3 OSCAR OSM PASK PBX1 PCNX2 PCYT1B PDCD10 PDE7A PDGFC PDLIM1 PF4 PF4V1 PFKFB3 PGD PGLYRP1 PGRMC1 PHF5A PHLDA1 PHYKPL PICALM PINK1 PLAUR PLCG1 PNKP PNN PNPLA2 POFUT2 PPBP PPP1R21 PPP2R5A PRCP PRDM1 PRKAR1A PRKAR2A PRKAR2B PROS1 PSENEN PSTPIP2 PTCD3 PTGDS PTGS1 PTPN12 PUM1 PWP1 PYGL QKI RAB11A RAB1B RAB31 RAB32 RAB40C RAB7A RAMAC RAP1A RASGRP2 RASSF1 RBCK1 RBM25 RBM5 RCBTB2 RDH11 REC8 RFX1 RGS10 RHOC RHOT1 RNF11 RNF114 RNF24 ROPN1L RPL21 RPL41 RPS6KA1 RTN2 RUFY1 RXRA S100A12 S100A4 S100A6 S100A9 SAFB SAR1A SARAF SAT1 SCNM1 SDC2 SEC24C SELENOO SELENOW SEMA4A SEPTIN14 SERPINB2 SF3B1 SH2D3C SHKBP1 SIDT1 SIGLEC5 SIGLEC9 SIRPA SIRPD SKIC2 SLC12A9 SLC20A1 SLC22A4 SLC25A37 SLC26A8 SLC2A3 SLC33A1 SLC37A3 SLC38A1 SLC38A10 SLC40A1 SLC71A2 SLC8B1 SLC9A8 SLTM SMARCD3 SNAP23 SNRNP70 SNRPC SNU13 SNX3 SOCS3 SPARC SPTB SQOR SREBF1 SRPK1 SRSF5 SSBP1 ST3GAL2 ST3GAL4 ST6GAL1 STAT5A STK11IP STOM STX8 SUGP2 SUPT7L SUZ12 SYNE1 TALDO1 TAOK3 TBC1D10C TBXA2R TCF7 TDRD9 TESPA1 TFB2M THADA THBS1 THOC5 TKT TLR5 TM2D1 TMEM140 TMEM14B TMEM158 TMEM167B TMEM259 TMEM35B TMF1 TNIP1 TPM1 TPM4 TPRKB TRABD TRAF5 TREM1 TRPC4AP TSC22D1 TSPO TTC39C TTC9 TUBB1 TUT4 TXN U2AF2 U2SURP UBAP1 UBE2B UBE2I UIMC1 UNC93B1 UPF1 UPP1 UQCRB UTP25 UVRAG VAV1 VCP VPS39 VPS8 VPS9D1 VWA8 WBP2 WDR1 WDR37 WIPF1 WIPI1 XK XRN2 ZAP70 ZBED1 ZBTB17 ZBTB49 ZNF185 ZNF2 ZNF226 ZNF341 ZNF398 ZNF585A ZNF839 ZNHIT3
Column: 44342_2024_4_MOESM3_ESM.xlsx-Supplementary_Table_S2-CD_genes

Genes (586): ABCA2 ABHD3 ABI2 ABLIM2 ACAP3 ACTL6A ACTN4 ADCYAP1 ADD2 ADPGK AFF4 AFG3L2 AGER AGPAT1 AHDC1 AHNAK AKIRIN2 AKR7A2 ALAS2 ALDH16A1 ALG13 ALYREF AP2A2 APAF1 AQP10 AQP2 AQR ARF4 ARF6 ARFIP1 ARHGDIA ARHGEF11 ARID2 ARID5B ARIH1 ARL5B ARL8B ARLN ARPC4 ARRB1 ASIC1 ATAD2 ATG12 ATP11A ATP6V1A AVPR1B AZI2 B2M BAHCC1 BAIAP2 BBS2 BCL2L11 BCL2L13 BDH1 BHLHE40 BIVM BRK1 C19orf18 C1orf116 C2orf68 C5orf24 C8orf58 CACNB2 CALR CAPN1 CARMIL3 CASP10 CAT CBX6 CCDC125 CCDC47 CCDC88C CCNI CCNK CCNY CD1A CD200R1 CD248 CD81 CDC40 CDCA5 CDIP1 CDK14 CDRT15 CES2 CFAP298 CGB3 CHMP2A CHMP4B CLASP1 CLEC16A CLEC2D CLEC7A CLK4 CLN5 CLTA CMSS1 CNBP CNMD CNOT10 CNOT6L COLGALT1 COPS5 COPS9 COQ5 CORO1B CORO7 COXFA4L3 CREB3L4 CRELD1 CRTC2 CRYGS CSNK1G2 CSNK1G3 CTNNBL1 CTSC CXCL2 CXCL3 CXCR4 CYBB CYP2A7 CYP2J2 DAP3 DAZAP2 DDX18 DDX59 DEFA3 DENND1B DESI2 DHODH DHRS12 DLEC1 DMXL1 DNAJC7 DOCK1 DOCK11 DPP8 DRC10 DUSP1 DUSP4 DUSP8 DVL2 DYNLT2B E2F4 ECHDC1 ECRG4 EDC3 EDEM3 EEA1 EEF1A1 EGLN1 EGR1 EIF2AK1 ELF1 EML4 EMP1 ENC1 ENDOD1 ENSA EPC1 EPOR ERAP1 ERCC6L2 ERGIC2 ERN2 ERRFI1 EVL EWSR1 EXOC4 EXOSC4 EZR FAM124A FAM76B FAM89B FBLN5 FBXO4 FCAR FFAR3 FKBP5 FLOT2 FN3K FNTA FOSL1 FOXC2 FPGS FSTL1 FTH1 FUS FUT7 FYRD1 G3BP1 GAA GAS6 GCC1 GCNA GDI1 GGA1 GIMAP8 GLUL GOLGA2 GPR65 GPRIN1 GRK2 GRM6 GRSF1 GTF2H1 GTF3C4 GTF3C5 HAL HDHD5 HGH1 HIBCH HINT2 HMGB1 HNRNPAB HNRNPH1 HNRNPK HP1BP3 HPF1 HS1BP3 HSP90B1 HSPA9 IAH1 ICA1L IFITM10 IFT88 IGF2R IL17RD IL19 IL1B ING3 INPP5D INTS1 INTS15 INTS8 IPO9 ISY1 IWS1 JMJD1C KCNK5 KCNMA1 KCNQ3 KCTD5 KDELR3 KHDC4 KIF5B KLF15 KLHDC4 KLRC1 KRT10 KRT2 KRTAP17-1 KRTAP2-3 KYAT1 LCOR LENG1 LILRA5 LNPEP LRPPRC LRRN3 LSM14B LYAR LYPD3 LYPLA2 LYRM7 MAP2K2 MAP3K11 MAP3K2 MAP3K3 MAP3K7 MAP3K8 MAP6D1 MAX MBD2 MCF2L MCM3 MCM4 MCTS1 MED23 METTL3 MFSD8 MGLL MIDEAS MKLN1 MLXIP MOB3A MRNIP MRPL24 MRPL41 MRPL51 MSH2 MSI2 MT1H MTNAP1 MXD1 MYB MYL3 MYO9A N4BP2 NAA15 NAA60 NAMPT NCBP2 NDUFA2 NEFH NGRN NHLRC4 NICN1 NKX3-1 NOG NOM1 NPY5R NRBF2 NRCAM NSD2 NSUN5 NT5DC1 NUCKS1 NUP133 OAZ1 OCIAD1 OGT OMA1 ORC4 ORMDL3 OSGEPL1 OSR2 OTUD1 OXCT1 OXR1 PACS2 PAFAH1B3 PAIP2B PAQR8 PARL PARVB PAX8 PCBD2 PDCD11 PDE7A PER2 PEX11B PFKFB3 PGLYRP4 PGP PGPEP1 PHACTR4 PHC3 PHF5A PILRB PIP5K1C PLEKHG2 PNPT1 POLR2H POLR3E POLRMT POU2F1 PPIE PPIG PPIL4 PPP1R3B PPP1R3F PPP2R2D PPP3CA PPP4R3A PPTC7 PREPL PRKACA PROM2 PRPF40A PSMB4 PSMD9 PSPC1 PTCD2 PTGFRN PTGS1 PUS1 RAB11FIP1 RAB1A RAB26 RAB8B RAD51D RAD54B RALGPS2 RASA4 RASAL3 RASSF3 RASSF7 RBM33 RBM47 RBM8A RDH11 REEP4 REL RELA REPIN1 RESF1 RETREG2 RFC4 RGS16 RIMBP3 RIMS3 RIOX2 RIPOR1 RMDN2 RMND5B RNASEH2B RNF26 RNF6 RNPEPL1 RO60 ROCK1 RP9 RPL23A RPL31 RPL37 RPL39 RPRD1B RPS24 RPS6 RPS6KB2 RPUSD3 RRP1 RSPO1 RSPRY1 RTL6 RUNX3 RUSC1 S100A8 SALL2 SAMD1 SAMD8 SCLY SDK2 SDR39U1 SEC14L5 SEC22C SELENOI SEMA3F SEMA5B SESN3 SF3A2 SFN SFR1 SIRT5 SIRT6 SIVA1 SLC12A9 SLC16A2 SLC25A11 SLC25A12 SLC35D2 SLC38A10 SLC38A7 SLC4A10 SLC52A2 SLC7A5 SLF2 SMAD7 SMIM15 SMPD1 SNX5 SOCS1 SOCS4 SOX4 SPAG16 SPRY1 SPRY4 SPTBN1 SPTLC1 SRSF1 SRSF3 SS18 SSB SSBP3 SSC5D SSH2 SSR1 SSTR4 ST8SIA4 STAT1 STK17B STK26 STX16 SUPT20H SYNRG TASOR TBC1D10B TBC1D22A TBL1XR1 TBX6 TCAF2 TDP1 TECPR1 TENT5C TEX261 TFCP2 THAP11 THAP8 THBD THEM6 TIAM1 TIMM21 TIPE2 TLE4 TM9SF3 TMC8 TMCO6 TMEM117 TMEM151B TMEM161A TMEM168 TMEM184A TMEM218 TMEM258 TMEM272 TMEM70 TMPRSS11D TMSB4X TNFRSF10B TNKS2 TNRC6A TNRC6B TNS1 TRIB1 TRPV1 TSEN2 TTLL4 TUG1 TYW5 UBASH3B UBE2D4 UBE2G2 UBE2J1 UBE4B UFL1 UFSP2 ULK2 ULK4 USF3 USP9X UTP23 VAMP2 VPS37D VPS41 VPS9D1 VSIG1 VSX1 WASHC4 WDR20 WNK2 WNT5B WNT6 WWOX YME1L1 ZBTB21 ZC2HC1A ZC3H4 ZDHHC20 ZFAND5 ZFP42 ZFTRAF1 ZKSCAN1 ZMIZ2 ZMYM1 ZMYND8 ZNF117 ZNF124 ZNF215 ZNF224 ZNF229 ZNF234 ZNF274 ZNF275 ZNF30 ZNF302 ZNF316 ZNF397 ZNF444 ZNF48 ZNF607 ZNF610 ZNF652 ZNF782 ZNF789 ZRANB2
Column: 44342_2024_4_MOESM3_ESM.xlsx-Supplementary_Table_S2-T1D_genes

Genes (391): ACOT13 ACTG1 ADGRB1 AIF1 AIMP2 ALB ALDH9A1 ANXA7 AP2M1 AP4B1 AP5B1 APEH ARG1 ARHGDIB ARPC2 ARPC3 ARPP19 ATG3 ATG5 ATP10B ATP2B1 ATP5F1C ATP5F1E ATP5MJ ATP6V1D ATP6V1E1 ATP6V1G1 BCL2A1 BDKRB1 BHLHE40 BICDL1 BLOC1S1 BLOC1S2 BLOC1S4 BLVRA BTF3L4 BUD31 C1GALT1C1 C8orf76 CA14 CALM3 CAMP CAPZB CARD11 CARD16 CASP1 CBX3 CBX5 CCL5 CCND3 CCNH CCT7 CD37 CD58 CD74 CDC50A CDK18 CEL CEP15 CFL1 CGRRF1 CHCHD1 CHCHD2 CHD9 CHERP CIAO2A CIC CKLF CLEC2B CLEC3A CLEC4D CLUH CNIH4 COPS7B CORO1A COX14 COX7C CPEB3 CPNE3 CRIPT CRKL CRY1 CSTA CXCR3 DAZAP1 DBP DCHS1 DCTD DDIT3 DDOST DDX24 DDX54 DHX34 DNAJA3 DNMT1 DOC2A DPH3 DPY30 E4F1 EAPP EDA2R EDEM1 EDRF1 EEF2 EGR4 EI24 EIF2B1 EIF4A3 ELOB ENTPD1 ENY2 EP400 ETF1 EVI2A EXOSC3 FAF2 FAM110A FAM111A FAM222B FAM32A FBLIM1 FBXL12 FCGR2A FEM1C FERMT3 FNBP1 FOXJ3 FRMD8 FRYL GABRD GDPD3 GGCX GID8 GIMAP6 GLG1 GMFB GNAI2 GNB1 GNE GPATCH4 GPR18 GSE1 GTF2B GTF3C2 H2AZ1 HACD4 HAT1 HCAR3 HCST HERC1 HERPUD1 HIPK2 HLA-DQB1 HLA-DRA HMGB2 HNMT HNRNPC HNRNPR HOXA11 HPS6 HSBP1 HSPA8 HTATIP2 HTR2B HUWE1 IARS1 IFT20 IGBP1 IL16 ILF3 INTS9 IRAK2 IRF2BP2 ITGB1 JADE1 JAK1 KCNK3 KGD4 KIF25 KIN KLF8 KYNU LAMTOR3 LAMTOR5 LARP1 LCK LCP2 LEO1 LRRC3B LRRC56 LRRC8D LSM1 LSM10 LSP1 LTO1 LY96 LYRM1 MAT2B MDFIC MED24 MED28 MED29 MED30 MEOX2 METAP1 MFSD2A MGAT5 MIF4GD MKKS MMADHC MPC2 MRPL15 MRPL22 MRPL40 MRPS10 MRPS14 MRPS18C MRPS28 MS4A4A MT-ATP6 MT-ND4 MTRFR MXD3 MYL12B MYL6 MYL6B N4BP2L2 NAGK NBEAL2 NCKAP1L NCOR2 NDUFB1 NDUFB3 NDUFV1 NEK6 NEURL1 NKAP NNMT NOAZFP NOC2L NOX1 NRDC NTNG2 NUDT21 NUP214 NUP62 NUP93 OPN3 ORM1 ORM2 OSER1 P3H1 PACSIN1 PAFAH1B1 PARP1 PAXIP1 PCMT1 PDCD6 PDE6H PDHA1 PDHB PDK2 PEX2 PFN1 PGAP4 PGRMC2 PHRF1 PIGL POFUT1 POLB POLE4 POLR2K POM121C POMP PPME1 PPP1CA PRB1 PRKAA1 PRKD2 PRPF8 PRPSAP1 PRRC1 PRRC2B PSMA2 PSMG2 PTBP1 PTRH2 PUF60 PYCR2 RAB11FIP3 RAB24 RAB4A RAB9A RABGAP1L RADIL RAI1 RBL2 RBP7 RCC2 REEP5 RFTN1 RNF214 RNF216 RNF34 RNF7 RNPS1 RPL26L1 RPLP2 RPN2 RPS19BP1 RRAGD RSL1D1 RXRG SAP30L SART3 SATB1 SBF1 SEC31A SELENOT SETD3 SF3B3 SF3B6 SFT2D1 SH2B3 SHMT1 SHOX2 SIMC1 SLBP SLC17A3 SLC22A17 SLC25A3 SLC25A5 SLC3A2 SLPI SMARCA4 SMG9 SMUG1 SNX2 SPOCK2 SRF SRP14 SRP54 SRPRA SRRM1 SRSF4 STARD3NL STX10 STX7 SUMO3 SUPT4H1 SUPT5H TBC1D31 TBX19 TCTN3 TDRD1 TFG THAP6 TIMM8B TJAP1 TMA7 TMCC3 TMCO1 TMEM109 TMEM126A TMEM167A TMEM59 TRIM28 TRIP4 TRPV6 TRRAP TSPYL1 TTF2 TUBA1B TXNDC17 UBL5 UCP2 UFD1 UPB1 UQCRQ USP7 WDR4 WRNIP1 XPNPEP1 YEATS2 ZBTB4 ZC3H7A ZNF207 ZNF212 ZNF609 ZNF696 ZNF84
Column: 44342_2024_4_MOESM4_ESM.xlsx-Table_S3-RA

Paper: PMC11221123 (part 2 of 3)
